Paper: PMC2950084
Source: Rummagene, which extracts columns of genes from supplementary tables. Genes are given as human symbols even where the study used another organism, and not in the table's order.

Column: msb201058-s1.xls-Table_Ia-Unnamed_1
Caption: Supplementary Table 1
Genes (127): VPS37C, ATN1, DROSHA, SLC25A35, MECP2, KLC2, ALDOA, PLXNC1, KLF13, SRGAP2, PCBP4, ZDHHC13, LOXL2, ZNF213, TBC1D13, CRAMP1, PACSIN2, SLC10A3, PACS2, SLC37A1, CDC20, NDRG1, MAL2, AGPAT1, RPIA, MAP3K3, KCTD17, SUCO, IFI27L2, MSL1, MAF1, ATP7A, PFKFB2, RCE1, SLX4, AFP, MAPKAPK2, HEATR6, PPME1, CAPRIN1, E2F8, SMARCD1, NOTCH3, ARHGEF5, GSDME, COPS7B, RABL6, LCMT1, SLC41A1, MAPRE1, RABIF, SLC35A4, DYNC1H1, SBK1, AKR1B10, PTDSS2, ZBED4, DNAJC13, FNBP1, CEP350, EMILIN2, TEDC2, CENPE, CCDC191, USP49, RAP2A, MCM10, GTF3C2, ITGA3, SLC26A6, SRCAP, TUFT1, CNNM4, FLNB, GRB10, MED1, SGSH, ZMIZ1, EDC3, STX16, PCGF3, ACYP1, IP6K2, GIT1, ARHGAP19, ATF4, RFX5, HNRNPU, SORT1, CDK16, PRDM4, TREM2, SIPA1L3, ZBTB45, C1orf198, STX6, LAD1, PPP1CC, SLC18B1, NCDN, SPATA2, SETD4, GNPDA1, MRPS25, CLIC1, NACC2, BMF, NDRG3, GPX7, MAST2, CABYR, STRADA, CTBP1, R3HDM1, COLEC12, NPEPPS, NAP1L1, TTYH3, SFI1, ERMP1, ADA, STAMBPL1, AATF, SLC41A3, ARL2, CAPNS1, DMPK

Column: msb201058-s1.xls-Table_Ib-Unnamed_1
Caption: Supplementary Table 1
Genes (148): RETSAT, FBP1, BDH2, CYP8B1, GSTA1, AMDHD1, PAPSS2, KNG1, STARD13, EPB41L5, HGFAC, ZFAND5, GASK1A, GPM6A, ACSL5, CYP39A1, PTS, SUGCT, PCCA, ACADL, HLCS, LIPC, HIBADH, FBXO3, ETFRF1, SLC26A1, HNMT, FMO4, AADAT, MLYCD, PPARGC1A, HAO1, ASPA, UQCRC1, SDHB, PANK1, TMED5, NUBPL, GADD45A, NDUFB2, HSD17B10, ALDH5A1, FH, NXPE1, CBR4, SLCO2B1, MTHFD2L, UBC, FTCD, DBT, NFIL3, AMBP, AASS, HIBCH, HPX, PIK3C2G, RARRES2, EHHADH, ENPEP, SOCS6, GBE1, SC5D, DMD, NNT, SFXN1, GATB, SPRYD4, AIFM1, PINK1, LEPR, FYB2, GLS2, ETNPPL, IRS2, FUOM, MCCC2, GCHFR, KLKB1, PROS1, CYP4A11, STARD5, EI24, MRM3, ACACB, GAS2, PGRMC2, HSD11B1, ALDH1L1, MIPEP, IGFBP1, ACAD8, PIGY, SRD5A1, TFPI2, RORA, FAM13A, GBP7, SLC44A1, ASS1, AHNAK, SDHA, DUSP1, PXMP2, HECTD1, ABCG2, ASPDH, ADRA2B, SUCNR1, RNF125, SULT1B1, PRODH2, IGFBP2, ALDH4A1, TMLHE, ENPP1, GYS2, RMND1, IDO2, MTHFD1, CD302, ASPG, PAOX, GPT2, PPA2, OTC, MASP2, ESR1, ALDH1B1, PDK4, CRYL1, BCKDHB, MAOB, UQCRC2, SFXN2, GRPEL1, LYVE1, CLPX, CHRNA4, UROC1, ALDH8A1, BCHE, NDUFB8, ACADSB, THRSP, KHK, COQ9, ETFA, GADD45G
